Paper: PMC8899410
Source: Rummagene, which extracts columns of genes from supplementary tables. Genes are given as human symbols even where the study used another organism, and not in the table's order.

Column: mmc1.docx-2-Gene_name
Caption: Multimedia component 1
Genes (40): ABCA5 ABRAXAS1 AGPAT4 ALKBH3 ANKRD28 BCAS4 BEX5 CPEB4 CPQ CRIM1 CXADR DUSP5 DUSP8 EGR1 FGF9 HPGD IGSF10 JUP LAPTM5 LARP6 LRATD2 MEX3B MLF1 NKX3-1 NRIP3 NUDT10 NUDT11 PDLIM1 PNMA6A PTGER3 PTGER4 RHOB RNF130 SCUBE1 SLC2A14 SLC2A3 SPINK2 STON2 TMEM98 TSPYL5

Column: mmc1.docx-3-Gene_Name
Caption: Multimedia component 1
Genes (29): AKR1C1 ATP1B1 BNIP3 BTN2A1 BTN2A2 CCS FADS1 FOS FOXO1 FTH1 GGT1 IP6K2 KRT1 MCL1 MSRA NEDD4L NFE2L2 PDLIM1 PTPN6 RNF7 SCN11A SERTAD1 SLC1A3 SLC22A5 SOD2 STAT3 SYNJ2 UBE2I WNK1
